Gene lists read by software from the paper's tables and supplementary files (Rummagene). Names were converted to human gene symbols, whatever the organism studied; row order is not kept.

Genes (23): AARS2, AFG3L2, ALDH7A1, ARG1, ARX, ATL1, ATRX, CSTB, DPYD, ERCC8, FBXL4, GAN, GNAO1, KCNA1, KCNT1, KMT2B, KMT2C, NPC1, PCDH19, PMPCB, POLE, SCN1A, TPP1
Column: DMCN-64-1539-s011.docx-0-Affected_Gene_mutations
Caption: the 32 out of 75 undiagnosed patients. Other diagnoses established are detailed in Table **S7**  Table S7: Genetic diagnoses established in our patient cohort  Click here for additional data file

Paper: PMC9796541
